Source: Rummagene, which extracts columns of genes from supplementary tables. Genes are given as human symbols even where the study used another organism, and not in the table's order.

Genes (39): H2AC13, H2AC17, H2AC21, E2F1, BIRC5, DDR2, GPX2, CDCA3, EEF1A2, AKT3, BECN2, DSG1, H1-5, CDKN2A, H2AC16, GSDMC, CA9, AQP5, CLSPN, DSG3, AVPR1A, DPEP1, FGF21, CAV1, DCN, KCNB1, CTSV, EREG, AURKA, GDF15, H2AC14, H2AC12, H2AC8, CAMK2A, CPEB1, H2AC4, DUSP1, KIF2C, KIF20A
Column: jcav15p2948s1.pdf-1-Gene_symbol

Genes (26): PDE1C, TIMP3, MIOX, ZEB1, TOP2A, NQO1, LIFR, MT1G, MT3, SNCA, TGFBR3, MAGEA6, RRM2, MS4A15, PLIN4, LEPR, MAGEA3, MMP13, NLRP7, SFN, PLA2G4F, PDK4, TUBB3, TERT, MYCN, PKP1
Column: jcav15p2948s1.pdf-2-LCN2

Paper: PMC11064274
